Gene lists read by software from the paper's tables and supplementary files (Rummagene). Names were converted to human gene symbols, whatever the organism studied; row order is not kept.

Genes (228): AARS1, ABHD5, ABI3BP, ACER3, ADGRE5, ADGRV1, AJUBA, AKIP1, AKR7A2, ALCAM, ALPK3, ALX3, AMIGO2, ANGPTL7, ARHGEF28, ARMH4, ARRB2, ARRDC3, ATP2B1, B3GALNT1, B4GALT4, BASP1, BCO2, BDNF, BTC, BUD13, C1orf122, C5AR2, CAB39L, CACNA1C, CADM1, CCDC82, CCDC88C, CCND2, CD9, CDH6, CEMIP2, CIPC, CLEC3B, CNMD, CNR1, COL4A5, CSF1, CSPG5, CYP1B1, DENND2C, DENND4A, DENND4B, DHRSX, DIXDC1, DLG2, DLGAP4, DMD, DOCK5, DOK6, DSE, DTNA, DUSP8, DYSF, EBF1, EBF3, EEIG2, EEPD1, EHD3, EIF2AK2, EML4, EMP2, EPHB2, ESM1, ESPNL, ESR1, EXTL1, F13A1, FAM149A, FAM171B, FAM174A, FBXL5, FBXO33, FGFR1OP2, FRY, FTH1, FZD6, GABRE, GAS1, GCFC2, GJA1, GNG2, GPR173, GREB1, GRID2, GRK5, GSTA1, HOXA13, IFT43, IGFBP2, IGFBP3, IGSF10, IL18, INHBB, ITGA6, JAG2, JAKMIP2, KAZN, KCNAB2, KCNT2, KIF1A, KMT2D, LAMA5, LGI4, LNX2, LRP3, LTBP4, LXN, MAN2A1, MAN2C1, MAP3K1, MAPRE3, MDGA2, MEOX2, METTL22, MFGE8, MGAT1, MICAL1, MID2, MN1, NADK2, NAMPT, NCAM1, NDUFAF1, NFASC, NIBAN1, NKX3-2, NLGN4X, NSRP1, NUDT16, ODAD2, OGFRL1, OLFML2B, PCBP3, PCDH10, PCDH18, PCDH7, PDE7B, PDGFRA, PEX5L, PFKFB3, PHF21B, PHLDB2, PI4K2B, PIEZO2, PKIG, PKNOX2, PLAC9, PLCE1, PLXNA2, PODN, PON2, PPP1R15A, PPP1R26, PPP2R2C, PRDM8, PRKD3, PROM1, PSEN2, PTGES, PTX3, RARB, RBM19, RBPJ, RET, RHOU, RNF150, ROBO1, ROGDI, RPH3AL, RPS6KA2, RPS6KL1, RUSC2, SATB1, SEPTIN6, SERPINB1, SERPINF2, SF3B6, SFMBT1, SFRP2, SGK1, SGSM3, SLC36A4, SLC38A5, SMS, SORBS1, SOX6, SPATS2L, SPOPL, SPR, SSH2, ST6GAL1, ST8SIA4, ST8SIA5, SUB1, SYNE1, TACC2, TASP1, TDP2, TENT5A, TGM2, TGS1, TIAM1, TMEM150C, TMT1A, TRPC1, TRPM4, TSC22D1, TSPAN7, TUSC1, UPK1B, UST, VAT1, WFDC1, WNK2, WNT10B, WWC1, XRCC4, ZBTB42, ZFP57, ZNF569, ZNF703, ZNF704
Column: JCMM-30-e71026-s001.xlsx-Sheet_1-Gene

Genes (404): ABCD2, ABLIM3, ABTB2, ACACB, ACAN, ACO1, ACOX2, ACSL5, ADA, ADAMTS12, ADAMTS3, ADAMTS6, ADAMTS7, ADARB1, ADCY2, ADGRA3, ADGRL1, ADGRL2, AFF3, AKAP9, AKR7A2, ALCAM, ALX3, ANGPTL5, APCDD1, APOD, AQP1, AR, ARG2, ARHGEF19, ARHGEF26, ARHGEF28, ARL6IP5, ARNT2, ATOH8, ATP10D, ATP13A2, BARX1, BASP1, BAZ1A, BGN, BHLHE40, BICD1, C1QTNF8, C21orf91, CADPS2, CAMK2D, CAMK2G, CASD1, CASP7, CCDC62, CCIN, CCN3, CCN6, CCND2, CD151, CD248, CDC34, CDC37L1, CDC42EP2, CDH6, CDKN2A, CDKN2B, CDO1, CFI, CHRM2, CILP, CLCN4, CLGN, CLMN, CMIP, CNMD, CNR1, COL11A2, COL14A1, COL16A1, COL24A1, COL2A1, COL4A3, COL4A4, COL4A5, COL5A3, COL9A1, COL9A2, COLGALT2, COMP, COTL1, CP, CPE, CPXM2, CRACD, CRELD1, CRISPLD1, CSNK1E, CXCL14, CYP24A1, DDAH1, DDIT4L, DIPK1B, DNAJB9, DOCK10, DOK1, DOK5, DPYSL3, DTNA, EBF3, ECE1, ECM1, EEPD1, EFNA1, EFNA2, EFNB1, EGFLAM, EIF4E3, EML4, ENKUR, ENPP1, EPHA3, ESR1, EYA3, F13A1, FAM107A, FAM171B, FAM78B, FBLN2, FCHSD2, FGFR2, FGFRL1, FIGN, FN1, FOXF2, FZD1, FZD3, FZD5, FZD6, FZD9, GAB1, GAL3ST3, GALK1, GALNT5, GAS1, GASK1B, GBA2, GFPT1, GGCX, GLCCI1, GLIS1, GLS, GNAI1, GNE, GPAT3, GPC6, GPR137B, GPRC5B, GREB1, GRIA3, GRID2, HAPLN1, HEPH, HEXD, HHIPL2, HIC1, HOXA4, HOXA5, HRCT1, HVCN1, ID4, IER5, IGF2, IGSF11, IGSF5, IKZF2, IL16, INSRR, INTS6L, IRX3, ISM1, ITGA10, ITGA3, ITGB7, ITGB8, ITGBL1, ITPKB, JAKMIP2, JUP, KANSL1L, KCNAB2, KCNMB1, KCNT2, KIAA0408, KIAA1217, KLF6, KLHL15, KLHL25, KLHL29, KLHL36, LAMC1, LCAT, LCP1, LEPR, LGMN, LIMCH1, LMTK2, LOXL3, LRFN1, LRP3, LRP6, LRRK2, LRRTM4, LSP1, LYST, MAGEL2, MAN2A1, MARCHF3, MASP1, MBOAT2, MDGA2, MFAP4, MFAP5, MFHAS1, MGP, MLYCD, MON1B, MORN4, MOXD1, MPV17L, MRPL50, MRPS27, MSI2, MTRF1, MYO10, MYOC, MYOZ3, NAALAD2, NALCN, NANOS1, NCAM1, NCOR2, NDST1, NEDD4L, NFASC, NFIB, NFXL1, NHLRC3, NID2, NKX3-2, NLGN4X, NLRX1, NOVA1, NPAS3, NPNT, NPPC, NPR2, NRCAM, NRN1, NT5E, NTRK1, NTRK2, NUAK1, OBSL1, OLFML2A, OMD, OPA3, ORAI1, ORMDL1, OSBPL11, OSBPL6, PABPC4L, PACSIN3, PALMD, PAMR1, PAPPA, PAQR8, PAX1, PAX6, PAX9, PCDH7, PCDH8, PDE1A, PDE3A, PDE3B, PDE4DIP, PDE5A, PDGFRA, PDLIM1, PEX11B, PEX5L, PHACTR2, PI4K2A, PIK3R3, PLAC9, PPARGC1B, PRCC, PRDM5, PRELP, PRICKLE2, PTBP2, PTGR1, PWWP3B, RAB11FIP4, RAP2A, RASAL2, RASSF4, RBM45, RCAN2, RECK, RELL1, REM1, RET, RGS16, RHOU, RIMS3, RNF144B, RNF152, RNF217, RPS6KL1, RPUSD4, RSPO2, RTKN, RTL5, RTN4, RUNX2, RYR2, S100B, SAMD4A, SARDH, SATB1, SCIN, SCN1A, SCRG1, SERPINF1, SETDB2, SFMBT2, SHROOM2, SLC25A19, SLC26A7, SLC4A3, SLC4A4, SLC6A8, SLC9A7, SLC9D1, SLCO3A1, SMIM1, SMIM3, SMS, SNAP25, SNORC, SNTB1, SNX2, SOBP, SORBS1, SORBS2, SORL1, SOX5, SOX6, SPATS2L, ST8SIA1, STAC, STK38, STK38L, SUSD4, SYNGAP1, SYT8, TASP1, TCEA3, TCEAL1, TCN2, TDP2, TENM1, TFPI2, TINAGL1, TLCD4, TLE2, TLR4, TMEM184A, TMEM39B, TNFAIP1, TNNI2, TNNT3, TOM1L1, TOX, TP53I11, TPPP3, TRABD2B, TRPS1, TSPAN12, TSPAN33, TSPAN4, TSPYL2, TTYH2, UGP2, UNC13B, UNC5CL, USP10, VIT, WNT5A, XPNPEP2, YOD1, ZBTB20, ZBTB49, ZFP57, ZNF385B, ZNF703, ZNF704
Column: JCMM-30-e71026-s006.xlsx-Sheet_1-Gene

Genes (227): ABCA2, ABCA4, ABLIM3, ABTB2, ACSL5, ACSS1, ADAMTS1, ADAMTS16, ADAMTS7, AFF2, AGRN, AIF1L, ALPK1, APC2, AR, ARAP2, ARAP3, ARHGEF19, ARHGEF28, ASB3, ATL2, ATP13A2, ATP8B1, ATRNL1, BLVRA, BMPER, C1QTNF6, CA12, CACNA1A, CACNA1H, CADPS2, CAMK1D, CARD10, CCDC50, CD247, CDC42EP3, CDKN2A, CDKN2B, CEP57L1, CLDN4, CLIP1, CMPK2, COL6A1, COL6A2, COL6A3, CPXM2, CRTC1, CXXC5, DAB1, DAG1, DIP2B, DOCK9, DSC2, DSP, DST, DTX4, EBF3, ECM1, EEIG2, EHD3, EMB, EPHA5, ERBIN, ESR1, EXOC6, EXTL1, EYA2, FAM149A, FAM171B, FAM53B, FAM89A, FBLN7, FBN2, FKBP5, FNDC1, FOXP1, FOXP2, FRMD3, FRY, GABRB3, GAL3ST4, GPC1, GPR153, GRIA3, GRIK2, HSD11B1, HSPG2, IFT43, IL17RD, IRX5, ISLR, ITGA8, ITGBL1, JCAD, KCNE4, KIF5B, L1CAM, LAMC3, LCP1, LEF1, LITAF, LPAR1, LPL, LRRC24, LRRC58, LRRC8D, LRRK2, MASP1, MDFI, MEIS2, MEOX2, MGMT, MGST1, MICALL2, MMP19, MOSPD2, MPP7, MT-ATP8, MTHFS, MYH11, MYH14, NACC2, NCAM1, NDUFAF1, NECTIN3, NEDD4L, NKD1, NLRC3, NOTCH3, NPPC, NR2F1, NUDT16, NUDT4, ODF2L, OGN, OLFML2B, OSBPL8, OTUD1, P2RX7, P4HA2, PARM1, PARVB, PAX8, PDE4D, PDE7B, PDLIM4, PEX11A, PHF21B, PHKA2, PHLDB2, PICALM, PIK3CB, PITX1, PLEKHA1, PLPP3, PLXNC1, PLXND1, PNKD, PODN, PPP1R14C, PRDM6, PTCH1, PTK7, RAB27A, RABGAP1L, RASSF8, RCAN2, REM1, ROCK1, RPGR, RUNX2, SALL1, SAR1B, SARDH, SELENBP1, SEMA3D, SFRP4, SGMS2, SH3BP1, SH3KBP1, SIK1, SIM2, SIX2, SKAP2, SLC27A1, SLC36A4, SORBS1, SORD, SOX13, SOX6, SPACA9, SPATS2L, SSBP3, ST8SIA4, STAC, SUSD4, SV2C, TBX1, TCIM, TENM4, TGM2, THBS4, TLE4, TLR4, TMEM131L, TMEM184A, TMEM200A, TMEM26, TMEM47, TMEM9, TP53I11, TPD52, TRPC3, TWIST1, UBE2J1, UNC5C, UNC5CL, VSIG10, WDR47, WDR73, WIF1, WWC3, XRCC4, ZFHX3, ZFYVE16, ZNF503, ZNF579
Column: JCMM-30-e71026-s003.xlsx-Sheet_1-Gene

Genes (1034): AARS1, ABCA3, ABCA4, ABI3BP, ABTB2, ACAN, ACOT4, ACOT9, ACOX2, ACOX3, ACP5, ACSL5, ACSS1, ACYP1, ADA, ADAMTS12, ADAMTSL4, ADARB1, ADD2, ADGRA3, ADGRE5, ADGRG6, ADGRV1, ADPGK, ADPRS, AFAP1, AFF2, AFG2A, AGA, AGRN, AIF1L, AIG1, AJUBA, AKAP1, AKAP12, AKAP8L, AKAP9, AKIP1, AKR1A1, ALDH3A2, ALDOC, ALKBH7, ALS2CL, AMIGO2, ANGPTL7, ANK3, ANKH, ANKRD29, ANKS1A, ANKS3, ANXA3, AOC2, AP1S3, APC, APCDD1, APOD, AR, ARAP1, ARAP2, ARG2, ARHGAP20, ARHGAP29, ARHGAP6, ARHGEF19, ARHGEF2, ARHGEF28, ARL8A, ARMC9, ARMCX2, ARMH4, ARPP19, ARRDC3, ARVCF, ATG12, ATOH8, ATOSB, ATP6V1B1, ATP6V1D, ATP6V1F, ATP8B1, ATP8B3, AUTS2, BAG2, BAZ2B, BBS2, BCAR3, BCL3, BCL7B, BGN, BICRAL, BMF, BMPR1B, BOC, BTC, BTG2, C1GALT1, C1QTNF6, C1QTNF8, C21orf91, C2CD3, C6, C8orf58, CAB39L, CACNA1A, CACNA1H, CADM1, CALCOCO2, CALHM5, CAMK1D, CAMK2D, CAMKK1, CARMIL2, CASP7, CAST, CCDC187, CCDC50, CCDC74B, CCDC82, CCN3, CCN6, CCNJ, CCNY, CCS, CD14, CD151, CD9, CDC34, CDC42EP1, CDH13, CDH23, CDK8, CDKN2A, CEBPG, CECR2, CENATAC, CEP104, CEP126, CEP170B, CERCAM, CERK, CFAP91, CHI3L1, CHPF, CHPF2, CIAPIN1, CILP, CIPC, CITED2, CITED4, CLDN4, CLEC11A, CLEC3B, CLIP1, CLMN, CLTB, CMPK2, COL12A1, COL16A1, COL1A1, COL2A1, COL5A2, COL6A1, COL6A2, COL6A3, COL7A1, COL8A2, COL9A2, COLGALT2, COPA, COPB2, COQ8A, CORO2B, COX7A1, CP, CPD, CPNE8, CPXM1, CPZ, CREB5, CREBL2, CRIP2, CRISPLD1, CROCC, CROT, CRTAP, CSAD, CSPG5, CTNND2, CTPS1, CTSA, CTSZ, CUX1, CXXC5, CYP1B1, CYP24A1, DAB1, DACT2, DBN1, DCLK3, DDIT4L, DDR1, DDX20, DDX54, DEGS1, DENND2B, DENND5B, DHTKD1, DIP2B, DIPK2A, DISP1, DIXDC1, DKKL1, DLD, DLG2, DLST, DLX3, DLX4, DMD, DMWD, DNAJA4, DNAJB6, DNAJC1, DNAJC10, DOCK10, DOCK9, DOK5, DOK6, DOP1B, DPT, DPYSL3, DSC2, DSP, DST, DTNBP1, DUSP8, DYNC1H1, E2F5, EAF1, EBPL, ECE1, ECH1, EEF1E1, EEF2K, EFEMP1, EFEMP2, EFNA1, EFNA2, EGFLAM, EIF1, EIF5A2, ELN, EMB, EMC10, EMILIN1, ENKUR, ENPP1, EPHA5, EPM2AIP1, EPS15, ERCC4, ESPNL, ESRRA, ESYT1, ETFB, ETV1, EXOC3L2, EXOC6, EXT2, EXTL1, EYA2, EZR, FADD, FADS3, FAM107A, FAM133A, FAM171B, FAM177A1, FAM81A, FAM89A, FANCE, FBLN2, FBLN7, FBXL7, FBXO2, FBXO28, FBXO45, FCHSD2, FDFT1, FGFR1, FJX1, FKBP10, FKBP11, FKBP5, FKBP7, FKBP9, FNDC1, FOLR2, FOXA3, FOXD2, FOXF1, FOXF2, FOXP1, FOXS1, FRMD3, FRMD4A, FRMD6, FRY, FRZB, FTH1, FURIN, FXYD6, GAB2, GAL3ST4, GALNT5, GAS2L1, GBA1, GBA2, GCAT, GCLM, GDF11, GFPT1, GGCX, GGT5, GLB1L, GLCE, GLIS1, GLS, GLT8D1, GM2A, GNA11, GNAI1, GNB3, GNG2, GOLIM4, GOLM1, GORASP1, GPAT3, GPC1, GPD2, GPNMB, GPR143, GPR153, GPR176, GPRC5B, GPX8, GREB1, GRID1, GRK5, GTF2IRD1, GUCD1, GXYLT2, GYG1, HAPLN1, HDAC1, HDAC5, HDGFL3, HEXD, HHIPL2, HIC1, HIGD1A, HILPDA, HINT3, HIVEP2, HNRNPH2, HOXA13, HOXA2, HOXA4, HOXA5, HOXB6, HOXB8, HPCAL1, HRAS, HRCT1, HS3ST3A1, HSD17B4, HSPA4L, HTR2B, IDS, IFI6, IFNAR1, IFNAR2, IFNGR1, IFRD1, IFT122, IGF1, IGF1R, IGFBP3, IGFBP5, IGSF10, IGSF11, IKZF2, IL16, IL17RD, IL1R1, IL4R, INHBA, INO80C, INSRR, IRAK2, IRAK3, IRF2BP2, IRX3, IRX5, ISCA2, ISLR, ITGA10, ITGB3, ITGB7, ITM2B, JADE3, JAM2, JDP2, JUP, KANSL1L, KCNIP4, KCNJ2, KCNK6, KCNQ3, KCNT2, KCTD5, KIAA0930, KIAA1217, KIAA1549, KIF1C, KIF3C, KIF5B, KIRREL1, KITLG, KLF2, KLF5, KLHL2, KMT2E, KMT5A, KRT80, LAMA2, LAMA3, LAMC1, LAMC2, LAMC3, LARP6, LBP, LCAT, LDLRAD3, LEPR, LETMD1, LGALS3BP, LGMN, LIFR, LMCD1, LMO7, LMTK2, LNPEP, LNX2, LRCH2, LRFN1, LRP4, LRP6, LRRC1, LRRC31, LRRC58, LRRC8D, LRRN4CL, LSP1, LTBP4, LUM, LURAP1L, LY6D, MAFG, MAGED1, MAGED2, MAGEH1, MAGEL2, MALT1, MAMDC2, MANSC1, MAOA, MAP3K20, MAP3K7, MAP3K7CL, MAP4K4, MAP4K5, MAP7D1, MAPKAPK5, MAPRE2, MARCHF3, MARS2, MASP1, MATK, MATN2, MBOAT2, MDFI, MDGA1, ME1, ME2, MECOM, MEF2C, MEI4, MEIS2, MELTF, MEOX2, MERTK, MEX3D, MFAP4, MFAP5, MFHAS1, MGMT, MGP, MIA, MICALL2, MICU3, MID1, MID2, MKX, MMAB, MMP19, MN1, MOGS, MON1A, MORN4, MOSMO, MOSPD1, MOSPD2, MOXD1, MPP1, MPV17L, MRC2, MRPS27, MSI2, MSMP, MSX1, MTMR1, MTPN, MTSS1, MYBPH, MYO10, MYO18A, MYO1D, MYOF, MYOZ3, NANOS1, NCALD, NCEH1, NCK2, NDNF, NDRG1, NECTIN2, NEDD4, NEK7, NEO1, NFASC, NFIB, NGF, NHERF2, NID2, NIPAL4, NKAIN1, NKRF, NPHP4, NPNT, NPR2, NR1H3, NR2C2AP, NR2F1, NRCAM, NRIP3, NT5E, NTRK1, NTRK2, NUAK1, NUDT4, NXN, OCA2, ODAD2, OGFOD3, OGFRL1, OGN, OLFML3, OMD, OPA3, ORMDL1, OSBPL10, OSBPL11, OSBPL6, OSBPL9, OSGIN2, OTOA, OTUD6B, OXCT1, P2RX5, P2RX7, P3H1, P3H3, P4HB, PACC1, PACSIN1, PACSIN3, PAK1, PAM, PAPPA, PAPSS1, PAPSS2, PAQR8, PARD3B, PARP8, PAX8, PAX9, PBX3, PCBP3, PCCA, PCDH7, PCDH8, PCGF3, PCSK6, PDE3A, PDE4A, PDE4D, PDE5A, PDE7A, PDGFRA, PDIA3, PDIA4, PDIA6, PDLIM1, PDLIM2, PDP1, PDRG1, PEAR1, PERP, PFKM, PGGHG, PGM2L1, PGS1, PHACTR2, PHF21A, PHF21B, PHKA2, PHLDA1, PHLDB2, PI4K2A, PICALM, PIGN, PIGS, PIK3R1, PIK3R3, PITX1, PKD2, PKIG, PKNOX2, PLD3, PLEKHA2, PLEKHA3, PLEKHA8, PLEKHG4, PLEKHH2, PLIN2, PLK2, PLOD1, PLSCR3, PLXND1, PMM2, PNKD, PODN, PODXL, POFUT1, POFUT4, PPFIA1, PPP1R12A, PPP1R1A, PPP1R26, PPP2CB, PPP2R2B, PPP3CA, PPP4R4, PPT1, PPTC7, PRDM6, PRDX4, PRELID2, PRELP, PREX1, PRKCA, PRKCH, PRKX, PROCR, PROSER2, PRPSAP1, PRSS35, PTGES, PTGIS, PTH1R, PTK7, PTP4A2, PTPN11, PTPN3, PTPRF, PTX3, PWWP3B, QRICH2, RAB11FIP1, RAB11FIP4, RAB20, RAB23, RAB27A, RAB2B, RAB6A, RABGAP1L, RABGGTB, RAD21L1, RAD54L2, RAMP1, RAP1B, RAPGEF3, RAPH1, RARRES2, RASAL2, RASL11A, RASSF1, RASSF8, RBM45, RCAN2, RELL1, REM1, REXO2, RFLNB, RGMA, RGS7, RHOB, RIC8B, RILPL1, RIMKLB, RIMS3, RIN3, RIPK2, RNASE4, RNF122, RNF125, RNF144A, RNF145, RNF152, RNF39, ROBO1, ROCK1, RPGR, RPH3AL, RPS6KA2, RPUSD4, RRM2B, RTKN, RTN4, RTP4, RUNX1T1, RXRA, S100B, SAMD12, SARDH, SARM1, SCARA3, SCARB1, SCD5, SCIN, SCLY, SCN1B, SCRG1, SCUBE1, SDC4, SDK1, SDK2, SEC16B, SELENBP1, SEMA3D, SEMA3E, SEMA5A, SEPTIN4, SERPINA1, SERPINE2, SERPINF1, SERPINF2, SERTAD4, SESN3, SFMBT2, SGCB, SGCG, SGK3, SGPP1, SH3BP1, SH3KBP1, SH3RF2, SHISA3, SHROOM2, SIK1, SINHCAF, SIPA1L2, SIRT5, SIX1, SIX2, SIX4, SKAP2, SKI, SKIL, SLAIN2, SLC12A2, SLC1A1, SLC1A4, SLC22A15, SLC22A17, SLC25A19, SLC25A25, SLC25A29, SLC25A30, SLC27A1, SLC35E1, SLC35E3, SLC37A1, SLC38A10, SLC38A3, SLC38A5, SLC38A6, SLC39A14, SLC3A2, SLC43A3, SLC4A3, SLC5A6, SLC66A2, SLC6A17, SLC7A5, SLC9A1, SLC9A7, SLCO2A1, SLIT2, SLMAP, SMARCA2, SMG5, SMIM1, SMIM3, SMOC2, SMURF1, SNAPC1, SNAPC5, SNCAIP, SNED1, SNN, SNORC, SNTB2, SNURF, SNX11, SNX2, SOBP, SOCS3, SOD2, SORBS1, SORBS2, SORL1, SOX5, SOX6, SPACA9, SPATS2, SPHK1, SPOPL, SPRYD7, SPTBN1, SPTBN4, SPTLC3, SRL, SSBP3, SSC5D, SSH2, ST3GAL5, ST3GAL6, STAB1, STAC, STAMBP, STAT1, STIM1, STK16, STK17A, STK38, STON1, SUMF2, SUOX, SUSD1, SUSD2, SUSD4, SV2C, SWAP70, SYNGAP1, SYNJ2, SYNPO2, SYT11, SYT8, TAB2, TBC1D10A, TBC1D4, TBC1D8, TBCK, TBX1, TBX15, TCAF2, TCEA1, TCEA3, TCEAL8, TCEAL9, TCIM, TCTA, TCTN1, TENM1, TENM3, TENM4, TEPSIN, TF, TFPI2, THBS1, THBS4, THNSL1, TIAM1, TIMM13, TKFC, TLE2, TLE4, TLR4, TM4SF18, TM9SF1, TMEM106C, TMEM119, TMEM130, TMEM131L, TMEM140, TMEM184A, TMEM200B, TMEM245, TMEM25, TMEM35B, TMEM47, TMOD1, TMX3, TNFAIP1, TNFRSF11B, TNIK, TNNI2, TNNT3, TNS1, TNS2, TNS3, TOX, TP53I13, TPBG, TPCN2, TPD52, TPM1, TPM2, TPRN, TPST1, TRAF3IP2, TRAF5, TRIB3, TRIM16, TRIQK, TRPC3, TRPM6, TRPS1, TSC22D3, TSHZ3, TSPAN12, TSPAN3, TSPAN33, TSPAN4, TSPAN6, TSPAN7, TSPYL2, TUBD1, TWSG1, TXNDC5, UAP1, UBE2F, UBE2J1, UBTD1, UCHL1, UGP2, UNC119, UNC13B, UNC5CL, UQCC1, USP10, USP18, USP46, USP49, UTP15, UXS1, VASN, VAX2, VDR, VGLL4, VIT, VKORC1, VMA21, VMA22, VOPP1, VSIR, WARS1, WDR45B, WDR47, WFDC1, WIF1, WLS, WNT5A, WNT9A, WSB1, WSB2, WWC1, WWC3, XK, XPNPEP2, YARS1, YIPF2, YIPF3, YPEL2, YTHDC2, ZBTB18, ZBTB49, ZBTB5, ZDHHC14, ZFHX4, ZFP36L2, ZFPM2, ZFYVE9, ZIC1, ZNF226, ZNF385B, ZNF395, ZNF48, ZNF503, ZNF585B, ZNF608, ZNRF1, ZRANB1
Column: JCMM-30-e71026-s002.xlsx-Sheet_1-Gene

Genes (27): ADAM10, ADORA2B, ARID5B, BCO2, CAPZB, CCBE1, CH25H, CSF1, DCAF6, DSEL, DUSP10, EDEM2, ELOVL5, FAS, GAS1, HMG20B, IL18, INA, LPCAT3, MAPK14, NIPSNAP2, OLFML2A, PIP4K2B, SREBF1, TP53I11, XYLT2, YWHAB
Column: JCMM-30-e71026-s005.xlsx-SupplementaryTable5_Top30Genesi-pink

Genes (28): ACAN, B3GNT7, CHAD, COL11A2, COL9A1, COLGALT2, DOK1, FAM107A, FGFR3, FLVCR2, FZD3, GPC6, HS3ST3B1, ISM1, KCNA6, PAPPA, PIK3R3, PLAC9, SH3TC2, SIK3, SLC38A3, SOX8, STK26, SYT8, TCAIM, TNNI2, TRPV4, WWP2
Column: JCMM-30-e71026-s005.xlsx-SupplementaryTable5_Top30Genesi-cyan

Genes (26): ACAP1, ADCY2, ADGRA3, APOD, BICRAL, CD59, CPQ, DLG3, ENKUR, GLI2, HEXA, HIF1A, HOXA5, ITGA10, JARID2, LDHD, LOXL3, LRP6, MGP, NPR2, PLA2R1, PWWP3B, RECK, SIDT2, TLE2, TMEM8B
Column: JCMM-30-e71026-s005.xlsx-SupplementaryTable5_Top30Genesi-green

Genes (28): ALKBH7, ARHGEF18, ARL8A, C8orf58, CHKA, CLTB, CSPG5, DDIT3, DLG2, ERN1, FBXL7, FTH1, GTPBP2, KCMF1, KLF4, MAPRE2, MED19, NIBAN1, NRL, PKIG, PLA2G12A, POGK, PPP1R15A, PPP1R26, RC3H2, RPH3AL, SLC1A4, SPTBN1
Column: JCMM-30-e71026-s005.xlsx-SupplementaryTable5_Top30Genesi-magenta

Genes (28): ACSS1, ADA, AFF2, AR, CDH13, CREBL2, ERBIN, FBXW11, GPRC5B, LURAP1L, MFAP5, MOSPD1, MSX1, MTMR1, OSBPL6, PDE5A, PKD2, RABEP1, RABGAP1L, SIX2, STAC, TBC1D4, TBCK, TBX15, TLR4, TMEM47, XPNPEP2, ZNF507
Column: JCMM-30-e71026-s005.xlsx-SupplementaryTable5_Top30Genesi-yellow

Genes (29): AKAP8L, ATP6V1D, BMF, COQ8A, CROT, DEGS1, ERGIC3, FBXO28, GGT5, HYAL1, IFNAR2, IL1R1, JAM2, LRRC8D, MAOA, MYBPH, PHF21A, PIGN, PLD3, SAV1, SNED1, SOCS3, STON1, TEF, TMOD1, UQCC1, ZFP36L2, ZFYVE9, ZNF395
Column: JCMM-30-e71026-s005.xlsx-SupplementaryTable5_Top30Genesi-brown

Genes (29): AKT2, CCDC74B, CHPF2, CLIP3, COX7A1, CRTC1, CSAD, EFEMP2, EXT2, FAH, FAM234A, IFT122, IGF1R, ISLR, LGALS3BP, MGMT, OGN, P3H3, PGGHG, PLXND1, PNKD, RGP1, SELENBP1, SLC38A10, TNS2, TXNDC5, VKORC1, WDR73, YIPF3
Column: JCMM-30-e71026-s005.xlsx-SupplementaryTable5_Top30Genesi-tan

Paper: PMC12825213
